Source: Rummagene, which extracts columns of genes from supplementary tables. Genes are given as human symbols even where the study used another organism, and not in the table's order.

Genes (10): ABCA3 ABCB1 CDA NT5C NT5E RRM1 RRM2 SLC29A1 TOP2A TOP2B
Column: bjc2012206a.nxml--Unnamed_0
Caption: in BM and treatment outcomes did not reach statistical significance at the specified level (**Table 2**)  Univariate analysis of treatment outcome using 12 genes and clinical factors by log-rank testVariablesCD73NT5CCDAdCKhCNT3hENT1RRM1RRM2TOP2ATOP2BABCA3ABCB1AgeSexHSCTCytogeneticsRI regimenBM blast, %

Paper: PMC3389410
